Paper: PMC6331554
Source: Rummagene, which extracts columns of genes from supplementary tables. Genes are given as human symbols even where the study used another organism, and not in the table's order.

Column: 41598_2018_Article_36500.nxml--Calcium-related_pathway
Caption: Using our RNAseq data, we specifically looked into a fundamental pathway, [Ca**2**]  Summary of key genes involved in six calcium-related pathwaysRPKM (CTRL)TRPV4+GRIN2CCACNA1B—P2RX6PLCH1STIM2
Genes (17): PLCE1 ITPR3 CACNA1C PLCD1 CACNA1E ORAI2 CACNA2D1 STIM1 PIEZO1 PLCD3 GRINA ITPRIP P2RX4 PLCH2 P2RX5 GRIN2D P2RY2

Column: 41598_2018_Article_36500.nxml--Gene_symbol
Caption: Using our RNAseq data, we specifically looked into a fundamental pathway, [Ca**2**]  Summary of key genes involved in six calcium-related pathwaysRPKM (CTRL)TRPV4+GRIN2CCACNA1B—P2RX6PLCH1STIM2
Genes (6): P2RX6 GRIN2C PLCH1 STIM2 CACNA1B TRPV4
